Source: Rummagene, which extracts columns of genes from supplementary tables. Genes are given as human symbols even where the study used another organism, and not in the table's order.

Genes (9): ADAR, ATP8B2, CHRNB2, HAX1, IL6R, SHE, TDRD10, TPM3, UBE2Q1
Column: Table_1.docx-0-Unnamed_7
Caption: symptom outcomes and cardiovascular outcomes, respectively, IL6 signaling-related SNPs were used in our study (**Table S1**)  Click here for additional data file

Paper: PMC8447937
